Paper: PMC6211648
Source: Rummagene, which extracts columns of genes from supplementary tables. Genes are given as human symbols even where the study used another organism, and not in the table's order.

Column: supp_gr.233304.117_Supplemental_Tables.xlsx-T-S6-Supplemental_Table_S6_List_of_pimentation-related_melanocyte_eGenes
Caption: Supplemental Material
Genes (22): ASIP BCL2 CDH3 CITED1 CTNS DCT DDT MC1R MCHR1 MCHR2 MYO5A OCA2 PMCH PMEL RAPGEF2 SLC24A5 SLC45A2 TRPC1 TYR TYRP1 WNT5A ZEB2

Column: supp_gr.233304.117_Supplemental_Tables.xlsx-T-S6-Unnamed_2
Caption: Supplemental Material
Genes (243): ABCA4 ADA ADAMTS20 ADAMTS9 AHCY ALAD ALAS1 ALAS2 AMBP ANKRD27 ANXA11 ANXA2 ANXA6 AP1G1 AP1M1 AP3B1 AP3D1 APRT ARCN1 ARL6 ASIP ATP1A1 ATP1B3 ATP5IF1 ATP6AP2 ATP6V0A1 ATP6V1B2 ATP6V1G2 ATP7A ATRN BAX BBS2 BBS4 BBS5 BBS7 BCL2 BCL2L11 BDH2 BLOC1S1 BLOC1S2 BLOC1S3 BLOC1S4 BLOC1S5 BLOC1S6 BLVRA BLVRB BSG CALU CANX CAPG CCT4 CD63 CDH3 CITED1 CLTC CNP COX10 COX15 CPOX CTNS CTSB CTSD DCT DCTN1 DCTN2 DDT DNAJC5 DRD2 DTNBP1 EDA EDAR EDN3 EDNRB EN1 ERP29 FAP FASN FECH FIG4 FLOT1 FXN GANAB GART GCHFR GGH GLI3 GMPS GNA11 GNA13 GNAQ GPNMB GPR143 HMBS HMOX1 HMOX2 HPRT1 HPS1 HPS3 HPS4 HPS5 HPS6 HPX HSP90AA1 HSP90AB1 HSP90B1 HSPA5 HSPA8 IBA57 IHH ITGB1 ITGB3 KIF13A KIT KITLG KRT76 LAMP1 LEF1 LRMDA LYST MC1R MED1 MEF2C MITF MKKS MLANA MMP14 MREG MTHFD1 MTHFD1L MYG1 MYH11 MYO5A MYO7A MYRIP MYSM1 NAP1L1 NCSTN NF1 NFE2L1 OCA2 P4HB PAICS PAX2 PDCD6IP PDIA3 PDIA4 PDIA6 PMEL POMC PPARGC1A PPAT PPIB PPOX PRDX1 PRPS1 RAB11A RAB11B RAB17 RAB1A RAB27A RAB27B RAB29 RAB2A RAB32 RAB35 RAB38 RAB5A RAB5B RAB5C RAB7A RAB9A RAC1 RACK1 RAN RAPGEF2 RARB RARG RP1 RP1L1 RP9 RPGR RPGRIP1 RPN1 RRH SDCBP SEC22B SERPINF1 SGSM2 SHMT1 SHROOM2 SHROOM3 SLC11A2 SLC1A4 SLC1A5 SLC24A5 SLC25A38 SLC25A39 SLC2A1 SLC3A2 SLC45A2 SNAI2 SNAPIN SND1 SOX10 SPARC SPNS2 STOM STX3 SYNGR1 SYPL1 SYTL1 SYTL2 SZT2 TBC1D32 TFRC TH TMED10 TMEM14C TMEM33 TPP1 TRAPPC6A TRPC1 TRPV2 TSPO TYR TYRP1 UGT1A1 UGT1A10 UGT1A4 UGT1A7 UGT1A8 UGT1A9 UROD UROS USP13 VANGL1 VPS33A VPS33B WNT5A YWHAB YWHAE YWHAZ ZEB2

Column: supp_gr.233304.117_Supplemental_Tables.xlsx-T-S6-Unnamed_4
Caption: Supplemental Material
Genes (376): ABCB6 ACD ACP3 ACVR2A ADAM17 ADAMTS20 ADAR AEBP2 AFG3L2 ALDH2 ALX3 ANKRD27 ANXA2 AP1S1 AP3B1 AP3D1 APC APOE ARCN1 ASCL1 ASIP ATE1 ATG7 ATOX1 ATP1A1 ATP6AP2 ATP6V0A1 ATP6V1B2 ATP7A ATP7B ATR ATRN BACE2 BARX2 BCL2 BCL2L11 BLOC1S1 BLOC1S2 BLOC1S3 BLOC1S4 BLOC1S5 BLOC1S6 BMPR2 BNC2 BRAF BRCA1 BTD C3orf38 CASR CBL CCDC28B CDC42 CDK4 CDK7 CDKN2A CDX1 CIB2 CIDEA CISD2 CLCN7 CLTC COL17A1 COL1A1 COP1 CORIN CTC1 CTNNB1 CTNND1 CTNS CTSV CUX1 CYP19A1 DCT DCTN1 DDB2 DIAPH1 DMXL2 DOCK7 DPH6 DRD2 DSG4 DST DTNBP1 EBP ECE1 EDA EDAR EDARADD EDN1 EDN3 EDNRB EED EGFR EIF3C ELOVL3 EN1 ENDOG EPG5 ERBB3 ERCC2 ERCC3 ERCC5 ERCC6 ERP44 ETS1 FBXO11 FGFR2 FIG4 FLG FOXD3 FOXN1 FREM2 FSCN1 FZD1 FZD4 FZD7 GART GAS7 GATA3 GC GCHFR GGT1 GJB2 GLI3 GNA11 GNAI3 GNAQ GNAS GPC3 GPER1 GPHRA GPNMB GPR143 GPR161 GTF2IRD1 HDAC1 HDAC2 HELLS HES1 HMOX1 HPS1 HPS3 HPS4 HPS5 HPS6 HRAS HSP90AA1 HSP90AB1 HSP90B1 HSPA8 HTR2C IFNG IKBKG IL6 ILK IRF4 IRS2 ITGB1 KIF13A KIT KITLG KNTC1 KRAS KRT1 KRT17 KRT2 KRT27 KRT4 KRT5 KRT75 KRT76 KRT9 L1CAM LASP1 LEF1 LIPH LMNA LMX1A LVRN LYST MACROH2A1 MACROH2A2 MAGOH MAP1LC3A MBTPS1 MC1R MC2R MCHR2 MCM2 MCOLN3 MDM2 MDM4 MEF2C MEMO1 MGRN1 MITF MKLN1 MLANA MLPH MMP14 MPZL3 MREG MYC MYH8 MYO10 MYO5A MYO6 MYRIP MYSM1 NF1 NFIB NOTCH1 NOTCH2 NPB NPW NR0B1 NR4A3 NRAS NSDHL NTRK1 OAT OCA2 OPHN1 OPRM1 OSTM1 OTC P4HB PAH PAICS PAQR7 PAX3 PCBD1 PDE11A PDE3B PDE8B PDIA6 PEPD PFAS PIAS3 PICALM PLXNB2 PMEL POLA1 POLG POLH POLR1A POMC POU1F1 PPARGC1A PPARGC1B PRKACA PRKAR1A PRKCZ PRKDC PTCH1 PTEN PTPN11 PTPN6 PTS PXDN RAB11B RAB17 RAB1A RAB27A RAB32 RAB36 RAB38 RAB7A RAB9A RABGGTA RAC1 RACK1 RAD50 RAPH1 RB1 RBPJ RECQL4 REST RLBP1 RPL24 RPL27A RPL38 RPS19 RPS20 RPS6 RPS7 RUVBL2 RXRA SASH1 SEMA3C SEMA4C SGSM2 SIK2 SLC1A4 SLC24A4 SLC24A5 SLC29A3 SLC30A4 SLC31A1 SLC3A2 SLC45A2 SLC6A19 SLC7A11 SMARCC1 SNAI2 SNAPIN SOX10 SOX18 SOX5 SOX9 SPAG9 SRC ST3GAL5 STK11 STX12 STX17 STX3 SUFU SUZ12 SYTL1 SYTL2 SZT2 TAL1 TBC1D10A TBC1D10B TBX10 TBX15 TBX19 TBX2 TDO2 TERF1 TERF2IP TERT TFAP2A TFRC TGFB2 TH TINF2 TMEM79 TNF TP53 TPCN2 TRAF4 TRAF6 TRAPPC6A TRIM24 TRPM1 TRPM7 TSC1 TTC7A TYR TYRP1 UGT1A1 UQCRFS1 USF2 USP13 VAC14 VAMP7 VANGL1 VPS33A WDR12 WIF1 WIPI1 WNT1 WNT3A WRAP53 XPA YWHAB YWHAE YWHAZ YY1 ZBTB17 ZDHHC21 ZEB1 ZEB2 ZIC2

Column: supp_gr.233304.117_Supplemental_Tables.xlsx-T-S11-Unnamed_3
Caption: Supplemental Material
Genes (27): ABCB4 C1orf198 C1orf21 C3orf38 CCDC80 ESR1 GALNT18 HRH2 JAKMIP3 JPH2 KLHL14 LIMD2 MAFB MAP3K1 MFHAS1 NEO1 PINX1 PLPPR4 SAP30 SEL1L SLC1A4 SLC71A2 SORBS1 ST3GAL5 STOX2 SYNGR1 TMEM140

Column: supp_gr.233304.117_Supplemental_Tables.xlsx-T-S13-Unnamed_2
Caption: Supplemental Material
Genes (17): C1orf56 C2CD4D CBY1 CERS2 CFAP43 CGN EIF3L GSTO1 GSTO2 H3-3A IL2RB MINDY1 PSEN2 PYCR2 SETDB1 SH3BP1 TMEM63A

Column: supp_gr.233304.117_Supplemental_Tables.xlsx-T-S14-Unnamed_3
Caption: Supplemental Material
Genes (8): ANKRD54 APOBEC3G BAIAP2L2 C1QTNF6 CDC42EP1 DDX17 FAM227A MTAP

Column: supp_gr.233304.117_Supplemental_Tables.xlsx-T-S15-Unnamed_3
Caption: Supplemental Material
Genes (14): ASIP CATSPERB CDK10 CHMP1A DBNDD1 DRC4 GGT7 GON7 IRF4 LRP5 NCOA6 SLC24A4 SPIRE2 UBR7

Column: supp_gr.233304.117_Supplemental_Tables.xlsx-T-S15-Unnamed_10
Caption: Supplemental Material
Genes (7): ANKRD11 CHMP4B IRF4 SLC24A4 SLC45A2 TPCN2 TRAPPC2L

Column: supp_gr.233304.117_Supplemental_Tables.xlsx-T-S18-Unnamed_2
Caption: Supplemental Material
Genes (21): ARNT CASP8 CDK10 CERS2 CTSK CTSS DEF8 FANCA HERC2 MAFF MAP1LC3A MTAP MX2 NCOA6 OCA2 PARP1 SLC45A2 SPIRE2 TCF25 TUBB3 TYR

Column: supp_gr.233304.117_Supplemental_Tables.xlsx-T-S20-Supplemental_Table_S20_Significant_melanoma_TWAS_genes_using_eQTLs_from_44_GTEx_tissue_types_as_a_reference
Caption: Supplemental Material
Genes (26): ANXA9 ARNT BAIAP2L2 CASP8 CERS2 CTSK CTSS DMC1 ERCC2 FLACC1 GOLPH3L HEBP1 HERC2 KIF9 MAFF MRAP2 MSC MX2 PARP1 PLA2G6 SETDB1 STRADB TMEM184B ZBTB4 ZFP90 ZNG1A
